Paper: PMC11952530 (part 2 of 2)
Source: Rummagene, which extracts columns of genes from supplementary tables. Genes are given as human symbols even where the study used another organism, and not in the table's order.

Column: media-1.xlsx-Table_S8-Unnamed_3
Genes (987): EML1 GPT2 ADAMTSL3 PTK7 HS3ST1 USP54 EDA2R STK39 MYLK3 DOCK6 OPCML NRDC TMEM151A BRCA1 EPCAM ZFHX4 TPD52L2 PPP1R14A MATN4 LUM ARHGEF10 IGSF9B IFFO1 PCDHB4 MAP1LC3B CDC42EP2 ZDHHC14 PHOSPHO1 PRSS50 ITGB8 ZNF276 LPAR3 CA2 RRM1 HOXD1 TRIM27 UHRF1 RNF128 TCFL5 ITGB7 ZDHHC2 DCT ERMN SLCO3A1 SHC4 PPP2R3A SOX8 TCEAL5 RCN1 KCNJ16 SYTL5 TSPAN2 PINK1 CHN2 FEM1B POPDC1 ZNF648 HHATL APH1B SIKE1 POLG SLC13A4 SAXO6 ADAMTSL4 PHLDA3 VPS13B ASIC4 C1QL2 UBR3 EXTL2 EME1 PIGQ ANKS1B KRT17 LRRTM1 TMEM196 H2BC17 TAF9B PRR16 RAB4A GJB1 LAD1 CCNB1 ADGRL3 CSRP1 MBNL2 C10orf90 AEBP1 TMEM132B PRR5L UBE2J2 ALAS2 B3GNT6 PTER CENPM FAM178B RAB37 DPP10 PHF12 PCDH15 HROB PID1 UST CDC7 GNAT1 INPP5B MAP1A SIRT2 COL12A1 CAPN5 FRMD7 SH3RF1 UBAP1 PLEKHB1 ADAP1 LTK B3GNT7 BRINP3 DCN ATP7B GALNT6 ZCCHC24 KIAA0930 SLC12A2 TMEM255A LRRC8B LARP6 GPAT3 TLCD3A PCDHB2 S100A4 SLC45A3 SNX22 LDLR TMEM132C USP32 LGR5 H2AC16 NCALD TMOD1 PRELP RUNX2 CENPB ABCA2 QPCT MPZ GSX1 DENND2A B3GAT2 CHRNE SOWAHA LYPD1 VAMP1 SDC3 CCNA2 KCTD15 RRM2 CDC37L1 NKX2-2 ST18 TACC2 TMEM100 S100A16 SLC25A13 S100A1 MYRF TPPP ROCK1 RAD54L ZNF791 PRICKLE1 SLPI RICTOR PDGFRA GFOD1 GUCY2F SLC4A1 ASIC1 CCDC13 CENPK GAB1 APOD OTUD7B FAR1 ACE ASPDH TMEM179 RHPN2 MBP PUS7 ALX4 PCBP4 URI1 AMD1 CAPN6 TSHZ3 ZCCHC17 PNLIP RACGAP1 VSTM2B SGCD MINDY1 ARL2 RIMBP3 ATG101 PIK3R3 VMP1 CHRM1 MCF2 AGO3 PRC1 CHDH ADO RNF7 SGK2 TAFA4 ZDHHC23 GSX2 PPFIBP2 NDRG1 ANLN CREG2 RXRG KL CHRNA4 PALM2AKAP2 ARL2BP CSPG4 MAGEH1 LGI3 BGLAP EFHD1 XKR5 IQCJ PIGZ B3GALT5 GPRASP3 PLAAT3 CLXN SAPCD1 PLEKHA1 OLIG2 PCDH7 CSPG5 NUDT18 H4C9 OBI1 DMRTA1 SYCP3 NMRK1 COL9A3 SEPTIN4 INHBC DLK2 DENND11 PBK HIP1R ELOVL4 UBL3 ITGAV MAGI2 SH3BP4 MAG NKX6-2 KCNK10 DNAH5 MSC ACOT7 JAM3 KIF13B KIF5A ARSJ FGF22 SOX3 PSIP1 RGS6 MYCL FEZ1 S1PR5 FSD1 NCAM2 TMCC3 USP24 CMIP XRCC3 RHBDL2 CILK1 CIMAP1D WNT4 DOCK3 ATP10B ASIC2 PCBD1 HR ADRA1D SP7 SMYD2 CTNNAL1 EHD3 PROKR1 DOHH ITIH2 HPCAL4 KCTD13 STXBP6 PPP1R17 TCF7L2 TMEM26 GRB14 LRRTM3 PRKCQ SH3GL3 ITGB4 COL26A1 ABCA8 ARSG RIPPLY2 SRPX2 CHD1 NAV2 DNAH7 SYNJ2 GSTP1 SHROOM3 LRRN3 ANKRD28 CCND1 FCHSD2 CA10 COL3A1 CDV3 TM7SF3 SERPINA3 TP53INP2 CD70 GNPTG FAM169A SMOC1 CENPV MC4R KIF19 GNG12 IL1RAP UCN BACE1 KCNK1 H2AC20 UGT8 MIGA1 CHADL RLBP1 PPP1R14C NKAIN1 DNAI2 SLC22A6 LRRTM4 NEO1 DGAT1 CDO1 CADM4 RNF122 EIF1B SMARCB1 CHST8 MYO1D FAM163A ZNF365 GP1BB TBC1D9B TDRD7 BMP4 RAB39B MARVELD3 AMPD3 STAM KNTC1 SCRG1 CP MMP17 HIF1AN INPPL1 FNTA CNKSR3 SLC6A13 NUDT8 SECISBP2L ALDH1L2 CD9 GAMT MDK CHST11 ST8SIA1 FAM149A LNX1 RFTN1 INAVA IGSF8 TPPP3 EPB41 KIF2C LMCD1 GNA12 FIGNL1 CDK18 RAB33A NECAB2 CDH11 NUP210 SLC6A19 GALNT13 ABCA6 EXO1 DPH5 OMP CYP2J2 S100A13 GBP6 CRYAB LIG1 SEMA3E ITIH5 VIPR2 ARHGEF37 NOP53 ASNS WNT10A COL20A1 NOL3 FANCA ATP6V0A2 CDH6 PELI1 ACSL3 MMP16 KCTD4 KLHL13 PRKG2 CCN6 NOB1 SGCZ RABGAP1L ENDOD1 GFRA1 CASKIN2 MC5R ELOVL6 FBLN7 DYNLL2 ATP5MJ SNX11 ALDH18A1 PTPDC1 SLITRK1 RPRM FRMD4A FAM89A RNF220 RYR3 ELFN2 SI DUSP9 AGAP1 SOX10 PPFIA3 FBXO36 SOX6 ADAM19 ZZEF1 RAD51 OLFM2 TSGA13 GFOD2 MKX PDLIM2 PODN RASL12 KIAA1549 FANCD2 RHOU COL13A1 CALHM5 RAPGEF1 AGAP2 DTD1 SERPINB1 SNTG1 FMNL2 FNTB GNE DICER1 SCFD2 SNX30 TMEM200B ASPA BPGM PCMTD2 ZNF579 DNAJB2 H4C6 CDK14 GPATCH11 CAMSAP2 PLIN3 TMEM9 TBC1D22B FAM180A DOCK9 PKIA APLP1 CLGN CERS2 GSDME ARHGEF10L RECQL MAP4 ETNPPL SORCS3 ITPR2 PVALB PLEKHH1 OSBPL6 ANO3 PDZRN4 KATNAL1 PPP3R2 EXOG XPO6 FAH CCL11 SYNPO PLK1 LMNB1 TCEAL6 PSTPIP2 TNFRSF13C ADORA1 MRGPRF CDCA8 PCDHGB6 CDC25C CMTM4 ABTB2 CA14 NKX2-8 MATN1 ETV1 SSTR1 GTF2H4 TMEM132E COL2A1 WASF1 DUSP15 TRAK2 ANO2 LIMS2 EMID1 CACNG4 IBSP PDE4B SEMA4D DOCK5 CNP CPOX SAPCD2 STMN4 KLHDC4 GNB4 EPB41L2 LDB3 MICAL3 DHRS13 PPFIBP1 EFEMP1 PSRC1 AQP3 DNAH10 FAM114A1 HEATR3 TNS3 TBC1D19 NPSR1 MCM6 SPON1 STRN CHAF1A CTNNA3 LIX1L NINJ2 EMB MYT1 SLAIN1 ABI2 LRFN2 PACS2 SPA17 PTGER2 COLEC11 STK32A PCNX3 COL1A2 CALCRL SPSB4 LRRC42 C1orf116 FRYL R3HDM1 ONECUT2 GALE SEMA4F EFS SLC27A6 P3H4 S100A3 SLC24A4 GAS2 PHF6 KRT1 EPB41L3 CHST6 RAPGEF4 SCN1A HIP1 GPR75 SHROOM2 ACAP3 TMEM163 ME3 UNC80 NUF2 PCDHB11 ENPP6 SNX32 SLC35F1 KBTBD7 IFIT2 NEU4 CACNA2D4 ADSS1 APBB1 C1QL1 XYLT1 EMILIN3 TSPO2 PRIM1 G0S2 PLEKHM1 DLL3 DERL3 GRIN3A AFAP1L2 PRR18 TMEM121 QDPR MFAP4 DBNDD2 SLC1A1 RFC3 NTN1 DNAJA4 FKBP1A INSC TBC1D5 LSAMP CNTN4 GALNT16 TUBB4A CNTN2 ETNK2 RTL4 TMEM255B RAP1GAP LYPD6 KIF13A IGF2 KHDRBS2 ASB13 DDX59 NLGN3 PKD2L1 COL1A1 MMP15 SYCE2 CCDC167 RASGRF1 DLL1 SHISA8 NFASC PCYT2 SLITRK4 VCAN ZNF281 PTPRO H2BC6 PLP1 LMO1 SLC44A1 LRRN1 SRPK3 MACROD2 CLDN11 PRKCB ENPP2 CDCA3 SIX4 LLPH SLC22A23 ZFP41 PLCB1 MRPS18B PABIR1 TBC1D14 WNT6 FRMD5 LCORL HCN2 C1QL3 TUB MMP23B PCOLCE SPSB1 CPZ MOG SNX15 NRTN VAT1L TF FA2H JOSD2 ADI1 SULF1 LRRC17 RALGPS1 ACY3 DSCC1 SCEL ITGA8 SLC5A11 SEMA5A HYPK DDX43 BRINP1 SLC22A3 INF2 KLC3 ADAM11 ADAMTS2 FOXM1 TMEM108 LINGO3 GFRA2 S100A14 PDCD4 ATP2B3 PCDH20 ARFGEF3 PANK3 GRIK3 PCSK1N STK33 DLG1 GPR158 MAPK8IP1 SLITRK3 ADAM9 RSAD2 MCM10 CLEC3B GRIK4 CPQ GRXCR2 TMPRSS5 CHPT1 SERPIND1 E2F8 MICALL1 MAFA ASB18 KIF18B COBL RRAS2 DDC SMTNL2 BFSP2 GNG8 RAP1GAP2 CKAP2 GPR62 GMDS ZNF462 CLDN14 PHLDB1 GRHPR JMY TBC1D8 URM1 LBH CRCP TMCC1 CNTN6 SULF2 BCAR1 TMEM40 SPC24 CEMIP2 GJC3 UTP14C TYW5 IL17D CMTM5 GPRC5B WDHD1 CENPN GNG13 SNX25 SLC4A8 ADAM12 WFIKKN1 EPN2 GLRB HAPLN2 GRIA3 ECT2 PLXNB3 PAPSS1 DPP6 AGPAT4 PLPP4 SERPINE2 ANK1 PTOV1 GLTP LOX BBS7 TMEM266 SSH3 PRIM2 CARNS1 ABHD5 ITGAD USP16 KCNH8 NEFL CHTF18 DNM3 NXPH1 ATRN YTHDC2 SLC41A2 KANK1 FBXO17 H2BC10 LRRC4C TNR OPALIN NRG2 TFEB TBC1D23 SLC16A8 EPB41L1 MCM5 KAZN TMF1 KCNMB4 EFR3B NAP1L5 BCAS1 PRSS41 GALNT3 CASR MAL DYNC2LI1 CYFIP2 CKAP2L NGB GALNT10 MATN2 SZT2 MYBL1 MEGF11 MOBP RTKN LPO PLAAT1 NEUROG2 DHCR24 CHST3 CORIN MTMR7 CYS1 NMNAT2 SELENOI KNDC1 RNF43 PPP4R4 AFG1L PRKG1 HTR5A GSS IL17RB OLIG1 CSMD3 CETN2 GPR37 RAP2A LYPD3 NUDT17 ADCY3 SH3D19 SEPTIN5 NMRAL1 TPX2 ZDHHC15 C1QTNF2 NELL2 TNPO1 LHFPL3 RAB27B GSN SCD FAM3C DPYD TBX18 SLC48A1 PLEKHN1 SEPTIN8 CDR2L NCEH1 DCAF12L2 PUS7L DDX25 FBN1 PARVB KLK6 SERINC2 INSYN2B MYBPC1 SDR42E1 DESI1 MAPKAP1 IMP4 SAMD4B NPTX2 ASCL1 NHSL2 ARHGAP31 CCNQ MIF4GD PYCR1 ALDH1A2 GGCT AARD GNPTAB DAPK2 SHISA7 EXTL1 EFNB3 STEAP1 UGDH IRX1 PRR11 KCNIP3 FYN MTAP SRD5A1 GPR17 FHL2 SEMA6A RND2 SSTR3 COL11A2 MB21D2 GABRA3 ISG20 DLGAP5 MINK1 ADAM22 FBXO7 TRAF4 VLDLR PPP1R16B ADAMTS4 H2AC18 SYDE2 CNTN1 TMEM132D KIFC1 KCND2

Column: media-1.xlsx-Table_S8-Unnamed_4
Genes (1029): RRAS SEMA3G NXPE2 CAVIN1 ADH1C ADGRA2 IER5L REM1 EPHB4 PIP5K1A ATP7A KLHL4 ITPR1 STAP2 ABCC9 SNRPB2 MMP28 GARIN1A TMEM204 NCAPH RAPGEF5 RPL38 LAMA1 ADCY4 SCGB3A1 CALR3 ANXA11 ENPEP TINAGL1 KLF11 SLC2A1 PIEZO2 ZFAND2A SHROOM1 MANSC1 SDCBP2 DLC1 SLCO1A2 UTRN KCNK5 CA5A NOS3 ZNF277 DUSP23 CDKN2B SECTM1 XAF1 CISH SLC38A2 TRIOBP LIMS1 USP6NL ERG OGN LOXL4 CAVIN3 FKBP7 TFRC HMGCS2 FAM162B GLYATL3 IRF7 SH3BP5 BTF3 CD320 SLC23A3 CASP7 KCNJ2 ITGA2B MEOX1 E2F7 SPOCK2 SNX7 DNAH6 GALNT18 TCEAL9 A3GALT2 EXOC5 EMCN SGMS1 THBD ALOX12 DEF6 ADAM10 LY75 SLC35D2 USP18 PCDH19 EPOR RALY ACVRL1 SLC39A8 ADIPOR1 UBE2D3 CCDC85A HOPX EXOC3L1 TAMALIN AQP11 TXN EEF2KMT PNPLA6 SOX18 ARHGAP18 BSG RAI14 RASIP1 TBXA2R PROCR TBX3 BTBD7 OAS1 RPL39 GBP2 FILIP1L MPP1 TBX2 PECAM1 NOTCH4 CD2AP WEE1 TMEM45A KCNJ15 SLC40A1 ANXA3 VIL1 TEAD4 PGM5 ST3GAL6 CYSLTR2 APBB2 ACTA2 ZFP69 MSRB3 EXOC6 PLA1A SYTL4 HPRT1 SSU72 CCL19 ANXA1 STARD13 RGL1 SERTAD1 KCNRG ASCC3 PNRC2 TIE1 CD55 TMEM88 MECOM MYL12A TNFRSF18 KITLG PIP5K1B RPS16 RPL35 SLAIN2 F5 FKBPL ROBO4 CCR10 CALML4 NMI TBX4 ECM2 NET1 OCLN CASQ2 CCNG2 ACTN1 SLC22A8 ANXA6 CLCA2 MARVELD1 ADORA2A LPAR6 PTPRG CNN2 MAP4K2 CD34 SLC25A20 N4BP3 CAV1 SLC5A6 KCNJ8 NRP1 DUSP6 ANXA7 CAST IFITM3 CGNL1 TEK BCL10 GSTM1 APOA1 F2RL1 CXCR4 PKN3 LRRC32 PIK3R6 MAN2A1 RAB11FIP1 ANKRD37 RPL17 FN1 UACA TRIP10 LEPR CAVIN2 PLA2G2F SOX17 AVPI1 GRK5 TGFBR3 MMP25 PLS3 DYSF IGBP1 KCNG2 USP43 RPL23 INSR KTI12 TAGLN2 CLEC1A IFITM2 RIPK1 TMEM98 COBLL1 RGS12 TBC1D2 SMAD6 RAP1B NRBP1 PRICKLE3 GIMAP8 KCNMB1 TNFAIP1 CRYBB3 USHBP1 ITGA4 CCDC125 TANGO6 BCL6B HSPB1 APLN CDKN2A CD109 LAMA5 MTMR6 RDM1 MIPOL1 EFNA1 NIBAN1 CLEC9A SEC61G AJUBA NPM1 CDC42EP5 LTA4H AHR RAB12 DNAJC2 VAMP5 CHEK2 ITPRIP ATP11C GATA3 TIMP1 FOXC1 CD27 CASP8 CD151 IL13RA1 TSPAN18 LOXL2 RPS18 PRELID2 MEGF6 DES CLDN6 TACR3 HLA-A IFIH1 DAPL1 ENOX2 FLT1 IGSF5 EVA1B IFI44 GYPC CYP39A1 GPCPD1 FCHO2 FZD6 BAMBI NOXO1 CEBPD LUZP1 PROP1 MFSD2A TMOD4 FLRT2 NODAL C1orf54 SOX7 TNFRSF8 TES NHERF2 HSPA12B SRMS PDGFD STEAP4 UBXN10 TTR IL17RC ACOT9 SLC39A10 SLC38A5 RHOBTB1 POLR2K OR2V1 BCAM OR2AT4 TIPE1 GIPC3 MUC13 PGM1 BAG2 FAM110D KLRG1 ESM1 AFDN GLIPR2 CLIC5 ESYT2 PHLDB2 ABCA4 CA4 RAB42 SNAI2 THSD1 DENND3 LYPLA1 MFSD6L PPM1J UTP14A RPF1 TAX1BP3 ZAP70 APLNR IL1R1 CDK1 SLC35B3 ADGRF5 TTC32 TRIM56 AFAP1L1 FLNA LMBR1 BEND5 ACE2 TIMM10B PRRG2 BOK LEF1 PREX2 RASSF3 MMRN2 BSPRY YES1 FAR2 ARHGAP28 ABCC4 RHOC PIR PALM2AKAP2 VANGL1 SUGT1 STOM CUTC HAUS1 CTNNB1 NOSTRIN SGPP2 SERPINH1 PTPRM HSPB2 FOXL2 FOXF2 CAPG CYTL1 MSX1 PRND DUSP22 INSL3 LBP GIMAP6 TSHZ2 AMDHD1 RHOJ GATA2 STOX1 RASGRP3 TMEM123 PTPN12 CRISPLD1 FGFBP1 ADM RXFP4 FBXL12 RTP4 RAMP2 TNS2 ACKR4 PAQR5 PREP RPS24 TM4SF1 MYH10 P2RY14 LRRC55 AURKB NR1H3 PRKCH ESAM PDE2A MAGIX ANO1 DBH PARP9 FILIP1 FERMT2 RHOD TMEM71 MLKL MEF2A MYL9 DHX40 FOXF1 RASSF9 FEM1C NPR1 PPP1R13B MYL6 CKS2 SNTB2 KANK3 SLC3A2 LAMB2 HSPG2 CFI EFCC1 SLC19A3 MYOF RAPGEF6 SLC52A2 DERA RPL4 SERPINA1 GTF2E2 ARHGEF5 SCARF1 GBE1 CHRNB1 NAMPT USP3 CYP8B1 CAPN12 IL2RG VWF PDIA5 GABPB1 VIM MAPK12 NUBPL NUP37 COL4A2 DDI2 CREM FAM124B ASB4 HSD3B7 CPA1 SIGIRR CLIC6 LTBP4 SLCO1C1 RIPOR1 KCP MUSTN1 CHST9 KCNJ14 EEF1A1 PPIC TYMS AOC3 RPS7 TMTC2 TGFB1I1 GCNT2 SEMA7A CRK MYZAP LIPT2 SERPINB9 DENND2C FBXL8 SLC31A2 TCEA3 CTNNA1 GJA4 WDR86 TCAF2 ATP10A SLC6A6 ELF1 SLC35F2 MOGAT2 BCHE WNT5B MBD2 SEMA4C EBF1 GIMAP4 BICDL2 RNF19A SLC16A4 ADGRE5 ADAMTSL2 RPS27L MGST2 ADGRG6 PHF7 SMOC2 MALT1 LALBA UBXN2A FGD5 VWA1 DAB2 ENG MAMSTR TFPI2 SELE GRP ANXA2 ELK4 MICB GASK1B ADAMTS9 DENND5B TEAD2 CDHR4 MYLK BEST1 ANGPTL4 MYL11 MALL SOX13 KIAA1217 ACTN4 AHNAK TFPI EMP1 ST8SIA4 CCM2L JAK2 TNFRSF25 GPER1 NAALAD2 SYT15 GDPD3 ELK3 LY6G5C CLINT1 NID1 FOXQ1 NPR3 RPL37 TNFRSF11B EDN3 ZDHHC20 AGFG1 IFNAR1 F2RL3 ARHGAP29 FRK GJC1 RD3 DTX3L RPAP3 SPATA6 CRTAP NOTUM ROCK2 SPON2 FLI1 TMEM154 HHEX ADGRL2 PAPLN ANPEP ST8SIA6 POP5 HIGD1B SEPTIN1 HMCN1 DOK4 PLEKHG5 LZTS1 ZNF366 GRB10 SYNJ2BP GPR4 ANTXR2 RPSA FREM1 OSBPL9 SLC66A2 DCBLD1 TPK1 GRB7 APOOL STK3 ABLIM1 MYO1E SELENOP GINM1 RPL31 KCNA5 SLC30A1 DGKA CD300LG SERPINB6 PLTP B3GNT2 FYRD1 SLC16A1 BGN BMX DPP4 PHACTR4 MYCT1 HBP1 PLP2 EHD2 JAG1 ECSCR EPS8L2 ICAM2 OSMR IL27RA ANXA5 COL14A1 SHE ITGB3BP CTTNBP2NL ADGRL4 RGS5 COL4A1 CD93 CARD10 LDHA CASP6 SLC16A9 SLC25A24 FZD4 MARVELD2 GPR143 LAMB1 VWA3A COXFA4L3 ERICH1 HTR2A DMGDH RGS3 DRAM2 NSMCE1 PRCP LURAP1L PLPP6 SAV1 PAWR ARMC10 MTFR1 C1QTNF9B STC1 PTPRK RAB29 SEM1 H3C13 ANO6 PGLYRP1 WWTR1 SLC16A2 SCARB1 PARD6G CXCL2 ITGA1 TPD52L1 SEC61B SLC7A1 ST3GAL1 LAMC1 KIF26A CSRP2 APOL2 PCDH12 RPS6KA3 LRRC8C PEAR1 TCEA1 RPH3AL KCNE3 TBX1 MSMP VEGFC UBE2L6 ODC1 ATOX1 MPP7 SESTD1 GBP5 GBP6 MRTFB WFDC1 GPRC5A ITGB1 OSTC GARIN4 SPATA4 UQCC3 H2AC4 CLEC14A RASSF1 PLEKHH2 FLT4 LMO2 PPP1R2 GMNN EPAS1 TRIM6-TRIM34 MYO1B IPMK SMTN RFLNB EIF3M ACACB TRIM69 SOD3 FAP UBALD2 LDLRAD3 PLXND1 PDCD10 CCL20 NID2 HYAL2 SDCBP NSA2 BMPR2 ECM1 FKBP10 IL15 CTSW GIMAP1 ABCB1 FAM111A TRPM6 TLNRD1 CD40 HDAC7 ADGRG3 TECRL MTUS1 PDE7B OFD1 CSF3 SLC67A1 TCF23 BNIP3L PTGES PTPRB KCTD10 DNAJC10 PLK2 EGFL7 G6PC1 SAMD9L IGFBP1 ETS1 GCHFR ESYT1 TMIGD1 TJP1 PROM1 PALMD SYAP1 LAMA4 HEPH NOS2 TCP11L2 CD248 CEACAM1 SHROOM4 LRP8 FXYD5 NAA38 LMNTD1 ENDOU GNG5 IGF1R SH3BGRL SLC16A11 SPTBN1 NXN RET POMC PTGFRN COXFA4L2 SLC43A3 PDLIM1 GOLIM4 F2R VTN CCDC141 IRX3 EIF3H PLVAP FBLN5 ALKBH2 IRF9 CR1L PAK1IP1 PDE5A POMP DGKH TUT7 PTGS2 ENPP3 SNRK FLNB ANGPT2 TSPAN5 SELP TTC7B GNG11 NOMO1 SLC16A13 LNX2 DEGS2 NCK1 SLCO1B3 ATP13A5 ADAMTS8 COX4I2 RIPPLY3 PTGIS CTHRC1 VSIG2 GSTT2 RPL27 COL4A3 ACER2 ACTR3 HTRA3 IGFBP7 TRIM25 LYSMD3 GGACT TRIM16 STRA6 ISM1 SLK FGFR4 FAM43A DRC9 PSORS1C2 NLRC3 BNIP2 MOSPD1 SRPRA NOCT NOX4 RAB13 CMTM8 TMOD3 TSC22D1 PHACTR2 WWC2 TRIB3 ZIC3 TNS1 TNFRSF10A CD69 A4GALT MYL4 KCNQ1 RNF183 DNMT3B PSMC3IP IMPDH1 ARL4A SLC5A5 FLVCR2 ARPC3 DNASE1L1 KDR IL20RB IL3RA HIC1 IL6 PRAMEF8 FRMD4B HSF4 ABCG2 ART3 SH3TC2 BPIFB1 EGFLAM RNASEH2C PSMA8 TIAM1 HSPB8 EGFL8 CNOT6L CLEC1B AKAP12 CRYBG3 RAD51AP1 SLFN5 RAD51B CYYR1 RFLNA CNOT12 PCDH1 NT5DC1 ARID5A KANK4 NUDT14 ABCC6 SLC9A2 SLFN12L PTBP3 ARHGEF15 CDC42EP3 RMND5B PPEF1 YBX3 DDX10 CKS1B RBP7 MPRIP CIMAP1B LSR TCF15 C12orf57 RIGI HEG1 CDH5 CDKN3 REC8 IL17RE TBC1D1 XIAP MGP NOD1 POU2AF1 RASD1 CHIC2 JAG2 C16orf89 COL18A1 CLDN5 TRIM5 FUT4 RBPMS ISYNA1 USP53 APCDD1 NME2 APOLD1 ITM2A ETS2 CCDC126 SLCO2A1 SLC38A11 COL28A1 ACSS3 NRIP1 SGMS2 SLC31A1 POLK GALNT15 GADD45A SEPTIN10 GIMAP1-GIMAP5 ITSN2 HMG20B SPMIP8 CHMP2B COX7B CALU TNFSF10 HELZ2 RNF144B UNC45B TAF7 IQGAP1 RBMS2 DLL4 ASPN ECE1 SLC6A20 LIPC RBP1 GJA5 TSPAN13 C8G MMRN1 LRRC18 SLC7A5 EIF3E PRKD2 MAOA AMMECR1 CAV2

Column: NIHPP2025.03.14.643332V1-supplement-1.pdf-0-Unnamed_1
Genes (5): CCN2 TAGLN VWF COL8A1 MGP
